Paper: PMC5155297
Gene lists read by software from the paper's tables and supplementary files (Rummagene). Names were converted to human gene symbols, whatever the organism studied; row order is not kept.

Column: srep39022-s2.xls-Table_S1_gene_info-name
Caption: Supplementary Tables
Genes (1971): A2M, AASS, ABCC1, ABCC10, ABCC3, ABCC5, ABCC9, ABCD3, ABHD11, ABHD14B, ABHD17C, ABI1, ABI2, ABI3BP, ABL1, ABR, ACAA2, ACACB, ACADS, ACADSB, ACAP3, ACAT1, ACER1, ACIN1, ACLY, ACOT9, ACOX1, ACSF2, ACSL1, ACSL3, ACSS1, ACSS2, ACTB, ACTN1, ACTN2, ACTR2, ACTR3, ACVR1, ACVRL1, ADAM19, ADAM33, ADAMTS1, ADAMTS10, ADAMTS9, ADAMTSL3, ADAMTSL4, ADAR, ADARB1, ADCY9, ADD1, ADD3, ADGRF5, ADGRG6, ADGRL1, ADH5, ADIPOR2, ADK, ADSS1, AFAP1, AFF4, AFG3L2, AGO3, AGTPBP1, AHCYL2, AHI1, AHNAK, AHR, AIFM1, AK2, AKAP12, AKAP6, AKAP8L, AKR1A1, AKR1C4, AKR1D1, AKR7A2, AKT3, ALAD, ALDH1A1, ALDH7A1, ALDH9A1, ALG10, ALG5, ALG6, ALKBH5, ALOX15B, ALPK3, AMOTL1, AMOTL2, AMT, ANGPTL1, ANGPTL2, ANK2, ANK3, ANKH, ANKMY2, ANKRD10, ANKRD22, ANKRD27, ANKRD52, ANKS1A, ANO6, ANTXR1, ANTXR2, ANXA4, ANXA6, AOX1, AP1G1, AP1M2, AP1S3, APBB1, APCDD1, APEH, APH1A, APOE, APOO, APP, AQP3, ARAP1, ARAP2, AREL1, ARF6, ARFGAP1, ARGLU1, ARHGAP10, ARHGAP12, ARHGAP24, ARHGAP26, ARHGAP29, ARHGAP31, ARHGAP35, ARHGAP45, ARHGAP5, ARHGDIB, ARHGEF11, ARHGEF16, ARHGEF17, ARHGEF2, ARHGEF25, ARHGEF26, ARHGEF40, ARHGEF5, ARHGEF6, ARHGEF7, ARID1A, ARIH2, ARL1, ARL4A, ARMC10, ARMCX3, ARPC5L, ARRB1, ASAP2, ASB2, ASH1L, ASIP, ASPM, ASRGL1, ATAD2B, ATE1, ATG2A, ATL2, ATN1, ATOX1, ATP1A1, ATP1A2, ATP1B3, ATP2A2, ATP5F1A, ATP5F1B, ATP5IF1, ATP5MC2, ATP5MC3, ATP5MJ, ATP5MK, ATP5PD, ATP5PO, ATP6AP2, ATP6V0B, ATP6V0E1, ATP6V1A, ATP6V1E1, ATP8A1, ATP9A, ATXN1L, ATXN3, ATXN7L3B, AXL, B2M, B3GALT4, BAG2, BAZ1B, BBS2, BBX, BCHE, BCL2L2-PABPN1, BCL6, BCL9, BCL9L, BDH1, BDKRB2, BEND5, BGN, BICRAL, BKGD, BLNK, BLOC1S2, BLTP1, BLTP2, BLTP3A, BLVRB, BMPR2, BNC2, BNIP2, BOD1L1, BOLA3, BORA, BPNT1, BPTF, BRCA1, BRD2, BRD9, BRWD1, BSG, BUB1, BUB1B, BZW1, C1QA, C1QC, C1R, C1S, C1orf198, C2orf69, C4A, C6orf89, C7, CA12, CACHD1, CACNA1C, CACNA1E, CACNA2D1, CACNB2, CALCOCO1, CALCRL, CALD1, CALML4, CAMK2G, CAMKK2, CAMSAP2, CAND1, CANX, CAP2, CAPG, CARD10, CARHSP1, CARM1, CAV1, CAV2, CAVIN1, CAVIN2, CAVIN3, CBLB, CBR1, CCDC107, CCDC167, CCDC8, CCDC9B, CCNC, CCND2, CCNL2, CCPG1, CCT7, CCT8, CD101, CD164, CD2AP, CD34, CD53, CD74, CD9, CD93, CD99, CDADC1, CDAN1, CDC123, CDC42BPA, CDC42BPB, CDC42BPG, CDC42EP3, CDC50A, CDH1, CDH5, CDKL3, CDKL4, CDKN1B, CDS1, CDS2, CEACAM19, CELF1, CENPE, CEP170, CEP295, CEP85L, CEPT1, CERS2, CES2, CFDP1, CFL2, CHD2, CHD3, CHD6, CHD9, CHP1, CHPF, CHPF2, CHRDL1, CIAO2B, CILK1, CIRBP, CKAP2, CLCA2, CLCC1, CLCN3, CLDN7, CLEC3B, CLGN, CLIC1, CLIP4, CLMP, CLSPN, CLTB, CLUH, CMBL, CMC1, CMTR1, CMYA5, CNIH4, CNN1, CNN3, CNTNAP1, COASY, COL12A1, COL14A1, COL15A1, COL18A1, COL1A1, COL1A2, COL3A1, COL4A1, COL4A2, COL5A1, COL5A2, COL6A1, COL6A2, COL6A3, COLEC12, COLGALT1, COMMD10, COPS4, COPS5, CORO1C, COX11, COX4I1, COX5A, COX5B, COX6B1, COX7A1, COXFA4L3, CPT2, CRAT, CREBBP, CREBRF, CRISP3, CRLF3, CROCC, CRY2, CRYZ, CSDE1, CSE1L, CSF1R, CSNK1A1, CSNK1E, CSPG4, CSPP1, CSRP1, CSRP2, CTBP1, CTDSP2, CTIF, CTNNAL1, CTNNB1, CTSK, CTSS, CTTNBP2, CUL4A, CUL4B, CUTA, CXADR, CYB5R3, CYBB, CYBRD1, CYC1, CYP26A1, CYP4V2, CYTH3, DAAM2, DAB1, DAD1, DAPK1, DAPP1, DARS1, DAZAP2, DBI, DCAF7, DCBLD2, DCHS1, DCN, DCTN1, DCUN1D1, DDAH2, DDHD2, DDR1, DDR2, DDX5, DECR1, DENND2A, DENND2B, DENND4B, DENND5A, DENND5B, DENND6B, DERL2, DES, DGKD, DGKE, DGKZ, DHRS1, DHRS7, DHX58, DIP2A, DIP2C, DLC1, DLG5, DLGAP5, DMPK, DMTF1, DMWD, DNAAF5, DNAAF9, DNAJB11, DNAJB2, DNAJB4, DNAJB5, DNAJC15, DNAJC19, DOCK10, DOCK11, DOCK2, DOCK7, DOCK9, DPM1, DPM3, DPT, DPY19L4, DPYD, DPYSL2, DPYSL3, DRAM2, DSEL, DSG3, DSTN, DTNA, DTX3, DTX3L, DUSP14, DUSP3, DVL1, DVL3, DYNC1LI2, DYNLT3, DYRK1B, DYSF, DZIP3, ECE1, ECH1, ECHDC1, ECHS1, ECI1, ECM1, ECM2, ECSCR, EDC4, EEF1A1, EEF1B2, EEF2K, EFEMP1, EGFL7, EHBP1, EHD2, EHF, EIF1, EIF2AK2, EIF3K, EIF3M, EIF4A1, EIF4E3, EIF4G3, EIF5A, ELF3, ELMO1, ELMO2, ELMO3, ELOB, ELOVL1, EMC6, EMILIN1, EMILIN2, EML1, EML4, ENAH, ENDOU, ENPP2, ENPP3, ENSA, ENTPD1, ENTPD5, ENTPD6, EPAS1, EPB41L2, EPB41L5, EPC1, EPCAM, EPHA1, EPHB4, EPM2AIP1, EPN1, EPN3, EPS8L2, ERBB3, ERCC6L, ERGIC2, ERMP1, ERP29, ERP44, ESPL1, ESRP1, ESYT1, ESYT2, ETHE1, ETS1, ETV6, EVC, EXD3, EXTL3, EZH1, F13A1, F8, FAABTP, FAH, FAM114A1, FAM117A, FAM135A, FAM162A, FAM50A, FANCD2, FARSB, FASTKD1, FAT1, FAT3, FAT4, FBLN1, FBN1, FBN2, FBXO25, FBXO31, FBXO32, FBXO9, FERMT2, FEZ2, FGD6, FGF2, FGFR1, FGL2, FH, FHIP1A, FHL1, FHL2, FHOD1, FHOD3, FILIP1, FILIP1L, FLII, FLNA, FLNC, FLRT3, FMNL1, FMOD, FN1, FNBP1, FNDC3B, FOXJ2, FOXO4, FOXP1, FOXP2, FPGS, FRY, FRYL, FSTL1, FTL, FTO, FUT4, FXR1, FXYD3, FYN, FZD4, FZD7, G3BP2, GABARAP, GABBR1, GABPB2, GAL3ST2, GALK2, GALNT1, GANC, GAS6, GATM, GBA2, GCNT3, GDI1, GEM, GGH, GGT1, GHITM, GHR, GIGYF1, GIGYF2, GIPC1, GJA1, GLB1L, GLG1, GLO1, GLRX2, GLTP, GLYCTK, GMPPB, GMPR, GNA11, GNAI1, GNAI2, GNB4, GNG11, GNG12, GNPNAT1, GNPTAB, GOLGA3, GOLGA7, GOLIM4, GOLPH3, GPD1L, GPR160, GPR87, GPT, GPX3, GRAMD1A, GRAMD1C, GRB10, GRHL3, GRK5, GSN, GSS, GTF2A1, GTF3C1, GUCD1, GUCY1B1, GYG1, H2AC11, H2AC13, H2AC15, H2AC16, H2AC7, H2AX, H2AZ2, H2BC15, H2BC18, H2BC21, H2BC5, H3-3B, H3C3, H4C13, H4C3, H4C5, H4C7, HACD2, HADH, HAT1, HAUS5, HCFC2, HDAC1, HDAC7, HDAC9, HEBP2, HECW2, HEG1, HELLS, HERC1, HERC3, HGS, HIBCH, HIKESHI, HIP1, HIPK3, HIVEP1, HIVEP2, HJURP, HLA-DRA, HM13, HMCN2, HMGCL, HMGCS2, HMMR, HMOX2, HOMER2, HOOK1, HOOK2, HOOK3, HOXC6, HPGD, HSD17B13, HSD17B8, HSPA12B, HSPB8, HSPE1, HSPG2, HTATIP2, HYCC1, IARS2, ID3, IDH1, IDH2, IDH3B, IFI30, IFIH1, IFIT5, IFT140, IFT172, IFT27, IFT57, IFT74, IGFBP4, IGFBP7, IGHMBP2, IL11RA, IL13RA1, IL1RN, IL20RA, IL20RB, IL22RA1, IL2RG, ILK, ILKAP, IMPA2, INO80E, INPP4A, INPP5A, INPP5D, INPP5K, INPPL1, IPMK, IPO9, IQCE, IQGAP2, IRAG1, IRAK3, IRF1, IRF2, IRF2BP2, IRF7, IRS1, ISCU, ITGA1, ITGA5, ITGA7, ITGA9, ITGAV, ITGB1, ITGB3, ITGB5, ITIH4, ITIH5, ITM2B, ITM2C, ITPK1, ITPKB, ITPR1, ITSN1, IVD, JADE1, JADE2, JAK2, JAM3, JMJD1C, JMJD6, JMY, JPH2, KALRN, KANK1, KANK2, KANSL3, KAT6B, KAT7, KCNAB1, KCNF1, KCNMA1, KCNMB1, KCTD1, KCTD12, KDELR1, KDELR2, KDM1B, KDM2A, KDM3B, KDM4B, KDM5C, KDR, KGD4, KIAA0319L, KIAA0408, KIAA1217, KIAA1328, KIAA1614, KIF13A, KIF1B, KIF20A, KIF27, KIF2C, KIF4A, KIRREL1, KLF5, KLF6, KLF9, KLHDC8B, KLHL21, KLHL23, KLHL28, KLHL41, KLHL42, KLK12, KMT2A, KMT2C, KMT2D, KNL1, KNTC1, KPNA2, KREMEN1, KRT23, KRT78, KRT79, KRTCAP2, KRTDAP, KYAT1, L2HGDH, LAMA2, LAMA3, LAMA4, LAMA5, LAMB1, LAMB2, LAMC1, LAMP1, LAMP2, LAMTOR2, LANCL1, LANCL2, LAPTM4A, LAPTM5, LAS1L, LATS1, LATS2, LBP, LDHA, LDLRAD4, LENG8, LGALS7, LIMA1, LIMK2, LIMS2, LIPH, LIPN, LIX1L, LLGL2, LMBRD1, LMBRD2, LMO4, LMOD1, LNX2, LONP2, LOXL1, LOXL2, LPAR6, LPGAT1, LPP, LRATD1, LRCH3, LRIG1, LRIG3, LRP12, LRP6, LRPAP1, LRPPRC, LRRC1, LRRC58, LRRC8A, LRRFIP1, LRRK2, LRWD1, LSM4, LSP1, LTBP1, LTBP2, LTBP3, LTBP4, LUM, LY96, LYPD2, LYPD3, LYPLA1, LZTS2, MACF1, MACIR, MAF1, MAGED2, MAGI3, MAGT1, MAL, MAL2, MALSU1, MAMDC2, MANF, MAOB, MAP1A, MAP1B, MAP2K7, MAP3K12, MAP3K3, MAP4, MAP4K3, MAP7D3, MAPK13, MAPK6, MAPKBP1, MAPRE2, MARF1, MARK1, MAST2, MAT2A, MAU2, MAZ, MBD2, MBD5, MBOAT1, MCAM, MCM3, MCM3AP, MCM4, MCM5, MCM6, MCRIP2, MCU, MDH1, ME1, MECOM, MED12, MED13L, MEF2A, MEGF6, MEGF8, MEIS2, METRNL, METTL21A, MGA, MGARP, MGP, MGST1, MGST2, MGST3, MIA3, MIB2, MICAL2, MICAL3, MICOS10, MIER1, MIMS1, MINDY1, MIS18BP1, MITF, MKI67, MKLN1, MKNK1, MKRN2, MLLT6, MLXIP, MMAA, MMADHC, MMP11, MMP2, MMRN1, MMRN2, MMS22L, MMUT, MOV10, MPC2, MPDU1, MPDZ, MPRIP, MPST, MPZL2, MRC1, MRC2, MRGPRF, MRPL1, MRPL12, MRPL14, MRPL32, MRPL37, MRPL39, MRPL42, MRPL52, MRPS10, MRPS16, MRPS23, MRTFA, MSN, MSRB1, MSRB3, MSTO1, MT-ATP6, MT-CO1, MT-CO2, MT-CO3, MT-ND5, MTCH2, MTCL1, MTCL2, MTFR1L, MTHFD1, MTHFR, MTIF3, MTMR10, MTMR6, MTPN, MTR, MTSS1, MTSS2, MTX2, MUS81, MX1, MX2, MXRA5, MXRA7, MYEF2, MYH10, MYH11, MYL6, MYL9, MYO1C, MYOCD, MYOM1, NAA20, NAB2, NACA2, NACC2, NADK, NARS1, NAXE, NBEA, NCALD, NCAPG, NCAPH, NCKAP1L, NCKAP5L, NCOA7, NCOR2, NDC1, NDFIP1, NDRG2, NDRG4, NDUFA12, NDUFA7, NDUFAF1, NDUFB3, NDUFB4, NDUFB6, NDUFB7, NDUFS1, NDUFS2, NDUFS8, NDUFV2, NEBL, NECTIN1, NECTIN3, NECTIN4, NEDD8, NEK1, NEK2, NELFA, NEMF, NENF, NES, NET1, NEXN, NF1, NFATC2IP, NFIA, NFIB, NFIX, NFRKB, NFS1, NHLRC2, NIBAN2, NICN1, NID1, NID2, NIN, NIPAL1, NIPAL2, NIT1, NNT, NOTCH4, NPR2, NRP1, NRP2, NSDHL, NSMAF, NUB1, NUCKS1, NUDT12, NUMB, NUP155, NUS1, NUSAP1, NUTF2, NXN, OAS2, OAZ1, OCLN, OGA, OGN, OLFML2A, OMA1, OR51E1, ORAI3, ORC1, ORMDL2, OSGEP, OSTC, OSTF1, OTUB2, OVOL1, OXCT1, OXR1, P3H3, P4HA1, P4HA2, P4HB, P4HTM, PAFAH2, PAK6, PALLD, PAM, PANK4, PAPSS2, PAQR3, PARD3B, PARP14, PARP9, PARVA, PATJ, PBK, PBXIP1, PCCA, PCCB, PCDH1, PCDHAC2, PCF11, PCM1, PCNA, PCOLCE, PCOLCE2, PCP4, PCSK5, PDCD10, PDE2A, PDE4D, PDE4DIP, PDE5A, PDE8B, PDGFD, PDGFRA, PDGFRB, PDIA3, PDK2, PDK3, PDLIM3, PDLIM7, PDP1, PDS5B, PDSS1, PDZK1IP1, PDZRN3, PDZRN4, PEAK1, PECR, PERP, PET100, PEX11G, PEX13, PEX3, PFKM, PGAP6, PGGHG, PGGT1B, PGK1, PGM2, PGM3, PGM5, PGRMC1, PHB2, PHC3, PHF12, PHF19, PHF2, PHF20L1, PHLDB1, PHLDB2, PHLPP1, PHRF1, PI3, PICALM, PIEZO1, PIGF, PIGL, PIGN, PIK3CB, PIP4K2A, PIP4K2B, PKD1, PKD2, PKDCC, PKN2, PKN3, PLA2G4A, PLA2G4E, PLAT, PLBD2, PLCB1, PLCB4, PLCD1, PLCH1, PLCH2, PLEK2, PLEKHA1, PLEKHA3, PLEKHF2, PLEKHG2, PLEKHH2, PLEKHH3, PLEKHO1, PLGRKT, PLIN4, PLK1, PLN, PLOD1, PLOD2, PLP2, PLPP2, PLPP3, PLS3, PLSCR1, PLTP, PLXDC2, PLXNB2, PLXND1, PMP22, PNISR, PNKD, PNPT1, POC1A, POF1B, POFUT3, POGZ, POLDIP3, POMP, POPDC2, POR, POSTN, PPA1, PPARG, PPARGC1A, PPFIA4, PPFIBP1, PPIB, PPM1B, PPP1CA, PPP1CB, PPP1R12A, PPP1R12C, PPP1R3C, PPP2R2A, PRC1, PRDM1, PRDX2, PRDX3, PRDX5, PRDX6, PRELID3B, PREPL, PREX1, PREX2, PRICKLE1, PRICKLE2, PRKCA, PRKCB, PRKCD, PRKCE, PRKCH, PRKD1, PRKD3, PRKDC, PRMT3, PROM2, PRPF3, PRPF39, PRPF40B, PRRC2C, PRSS22, PRSS23, PRSS27, PRUNE2, PRXL2C, PSAP, PSD, PSMA2, PSMA3, PSMA4, PSMA5, PSMA6, PSMB2, PSMB4, PSMB7, PSMB8, PSMB9, PSMD12, PSMD14, PSMD2, PSMD3, PSMD5, PSMD8, PSMG1, PTBP2, PTCD3, PTEN, PTGFRN, PTGIS, PTGR2, PTGS1, PTK2, PTPN13, PTPN14, PTPN2, PTPRB, PTPRC, PTPRF, PTPRM, PUF60, PXDN, PXN, PYGB, PYGM, RAB11A, RAB11FIP1, RAB11FIP3, RAB14, RAB1A, RAB23, RAB2A, RAB34, RAB5A, RABAC1, RABEP1, RABGAP1, RABGAP1L, RABGGTB, RAC3, RAI14, RANBP3, RAP1A, RAPGEF2, RAPGEF3, RAPGEF4, RAPGEFL1, RARRES2, RASA3, RASSF3, RAVER2, RBFOX2, RBL1, RBL2, RBM42, RBM47, RBM5, RBMS2, RBMS3, RBP2, RBPJ, RBPMS, RBPMS2, RCBTB1, RCN1, RDX, REEP3, REEP5, RELN, REPS1, RER1, REV3L, REXO2, RFX2, RFX5, RGL1, RGP1, RGS2, RGS3, RGS5, RHBDL2, RHOBTB1, RHOBTB3, RHOQ, RIGI, RILPL1, RIMS3, RIPOR1, RNF123, RNF128, RNF139, RNF141, RNF150, RNF170, RNF187, RNF19A, RNF2, RNF213, RNF217, RNF38, ROCK2, ROR2, RPL10, RPL11, RPL12, RPL13A, RPL15, RPL17, RPL18, RPL18A, RPL19, RPL22, RPL23A, RPL27A, RPL29, RPL3, RPL30, RPL31, RPL32, RPL38, RPL8, RPLP0, RPS11, RPS12, RPS16, RPS17, RPS18, RPS19, RPS2, RPS20, RPS21, RPS23, RPS25, RPS27A, RPS27L, RPS3, RPS5, RPS6KC1, RPS8, RPSA, RRAS, RRM2, RSBN1L, RSF1, RSRC2, RSU1, RTCA, RUSC2, RXRA, RYR2, RYR3, S100A10, S100A12, S100A2, S100A8, S100A9, SACK1B, SACK1C, SACK1D, SACK1G, SACS, SAMHD1, SANBR, SARAF, SART1, SATB1, SBF2, SCAF1, SCARA5, SCFD1, SCGB1C1, SDC2, SDHA, SDHC, SEC11C, SEC23A, SEC61G, SECISBP2L, SELENBP1, SELENON, SEMA3C, SEMA4A, SEMA4C, SEMA5A, SENP5, SEPSECS, SEPTIN4, SERINC1, SERPINB10, SERPING1, SERTAD3, SESN3, SESTD1, SETD1B, SETD2, SETD7, SF1, SFT2D2, SFXN1, SGCA, SGCB, SGK1, SH2D4A, SH3BGR, SH3BP4, SH3PXD2A, SH3PXD2B, SHANK3, SHMT1, SHOC2, SIK3, SIN3B, SIRAL2, SIRT2, SKAP2, SKI, SLC12A2, SLC12A7, SLC14A1, SLC16A1, SLC16A7, SLC24A2, SLC25A1, SLC25A11, SLC25A13, SLC25A23, SLC25A24, SLC25A3, SLC25A37, SLC25A4, SLC25A5, SLC26A2, SLC27A1, SLC2A11, SLC2A12, SLC2A13, SLC2A3, SLC2A4, SLC30A1, SLC30A7, SLC33A1, SLC35A3, SLC35B1, SLC35D1, SLC35D2, SLC35F5, SLC37A3, SLC38A1, SLC38A9, SLC43A1, SLC44A1, SLC4A7, SLC4A9, SLC5A1, SLC67A1, SLC7A2, SLC8A1, SLC9A2, SLC9A3, SLIRP, SLITRK2, SLMAP, SMAD2, SMAD6, SMAD9, SMARCA1, SMARCA2, SMARCD1, SMARCD3, SMC2, SMG1, SMG5, SMG6, SMIM19, SMIM20, SMO, SMTN, SMURF2, SMYD1, SNAPC4, SNN, SNRNP200, SNRNP70, SNRPD2, SNTB2, SNX19, SNX21, SNX27, SNX5, SOCS5, SORBS1, SORBS2, SOS2, SPARC, SPARCL1, SPART, SPCS1, SPCS2, SPEG, SPEN, SPHK2, SPICE1, SPIN1, SPINT1, SPINT2, SPIRE2, SPPL2A, SPRY1, SPSB1, SPSB3, SPTBN1, SPTLC1, SPTSSB, SRCAP, SRF, SRPX, SRRM2, SRSF9, SSPN, SSR1, SSR2, SSR3, SSR4, ST14, STAB1, STAG1, STAG2, STAM2, STARD13, STARD5, STARD9, STAT5A, STAT5B, STAU2, STOM, STRAP, STRIP1, STT3A, STT3B, STXBP2, STXBP5, SUB1, SUCLG1, SUGP2, SULT1A1, SULT1C2, SULT2B1, SUN2, SUOX, SVEP1, SVIL, SYNE1, SYNM, SYNPO2, SYPL1, TAB2, TACC1, TACC2, TAF3, TAF7, TAGLN, TALDO1, TAOK2, TAP1, TBC1D1, TBC1D14, TBC1D17, TBC1D2B, TBC1D9, TBC1D9B, TBL1XR1, TBX3, TCAF1, TCEA2, TCF12, TCF19, TCF4, TCIM, TCTN2, TEAD1, TEAD3, TEC, TEK, TENT5B, TESK1, TET1, TEX261, TFAM, TFDP2, TGDS, TGFBI, TGFBR2, TGFBR3, TGIF2-RAB5IF, TGM1, TGM2, TGM3, THBS1, THBS3, THBS4, THRA, THSD7A, THTPA, THUMPD3, TIAM1, TIMP1, TIMP3, TIPARP, TIPRL, TLK2, TLN1, TLN2, TM7SF2, TM9SF2, TM9SF3, TMBIM6, TMC4, TMC6, TMCO1, TMCO4, TMEM106B, TMEM117, TMEM131, TMEM131L, TMEM147, TMEM14C, TMEM154, TMEM164, TMEM168, TMEM208, TMEM223, TMEM245, TMEM33, TMEM41B, TMEM53, TMEM54, TMEM62, TMEM69, TMEM79, TMEM94, TMEM9B, TMOD3, TMPRSS11A, TMPRSS11B, TMPRSS11D, TMPRSS11E, TMPRSS13, TMT1A, TNC, TNRC18, TNRC6C, TNS1, TNS2, TNS3, TNXB, TOGARAM1, TOMM22, TOP2A, TOR1AIP1, TP53BP1, TP63, TPM1, TPM2, TPMT, TPRG1, TRAFD1, TRAK2, TRAM1, TRANK1, TRAPPC5, TRERF1, TRIM28, TRIM29, TRIM38, TRIM63, TRIM8, TRIO, TRIP10, TRIP13, TRMT10C, TRPC6, TRPM2, TRPS1, TSC1, TSC22D1, TSFM, TSG101, TSPO, TSPYL2, TST, TTC21B, TTC23, TTC28, TTC38, TTK, TTLL5, TUBA4A, TUBGCP2, TUBGCP6, TUFM, TWF1, TXLNA, TXN, TXN2, TXNDC17, TYK2, TYMS, TYRO3, UBA52, UBASH3B, UBE2E1, UBE2J1, UBE2N, UBE2O, UBE2Q1, UBP1, UBR2, UBR4, UBTF, UGDH, UGT1A1, ULK2, UNC13B, UQCR10, UQCRB, UQCRC1, UQCRC2, UQCRH, UQCRQ, URGCP, USO1, USP11, USP25, USP33, UTRN, VARS1, VBP1, VCAN, VCL, VDAC1, VDAC2, VIM, VIRMA, VMA21, VPS13C, VPS29, VPS36, VPS54, VWA1, VWA8, VWF, WAC, WASF2, WASHC3, WBP4, WDFY3, WDFY4, WDTC1, WFIKKN2, WNK1, WTIP, WWC3, WWTR1, XDH, YES1, YIF1A, YIPF6, YLPM1, YTHDF2, YTHDF3, YWHAB, YWHAE, YWHAQ, ZBED6, ZBTB18, ZBTB20, ZBTB33, ZBTB38, ZBTB4, ZBTB47, ZC3H11A, ZC3H13, ZC3HAV1, ZCCHC14, ZCCHC24, ZDHHC17, ZDHHC20, ZEB1, ZEB2, ZFP36L1, ZKSCAN8, ZMPSTE24, ZMYND11, ZMYND19, ZNF142, ZNF227, ZNF280D, ZNF304, ZNF318, ZNF331, ZNF34, ZNF407, ZNF445, ZNF512, ZNF532, ZNF576, ZNF583, ZNF644, ZNF652, ZNF692, ZNF706, ZNF746, ZNFX1, ZRANB1, ZSCAN21, ZSWIM8, ZXDC, ZYX

Column: srep39022-s2.xls-Table_S1_gene_info-Associated_Gene_Name
Caption: Supplementary Tables
Genes (1896): A2M, AASS, ABCC1, ABCC10, ABCC3, ABCC5, ABCC9, ABCD3, ABHD11, ABHD14B, ABI1, ABI2, ABI3BP, ABL1, ABR, ACAA2, ACACB, ACADS, ACADSB, ACAP3, ACAT1, ACER1, ACIN1, ACLY, ACOT9, ACOX1, ACSF2, ACSL1, ACSL3, ACSS1, ACSS2, ACTB, ACTG2, ACTN1, ACTN2, ACTR2, ACTR3, ACVR1, ACVRL1, ADAM19, ADAM33, ADAMTS1, ADAMTS10, ADAMTS9, ADAMTSL3, ADAMTSL4, ADAR, ADARB1, ADCY9, ADD1, ADD3, ADGRE5, ADGRF5, ADGRG6, ADGRL1, ADH5, ADIPOR2, ADK, ADSS1, AFAP1, AFF4, AFG2A, AFG3L2, AGO3, AGTPBP1, AHCYL2, AHI1, AHNAK, AHR, AIFM1, AK2, AKAP12, AKAP6, AKAP8L, AKR1A1, AKR1D1, AKT3, ALAD, ALDH1A1, ALDH7A1, ALDH9A1, ALG5, ALG6, ALKBH5, ALOX15B, ALPK3, AMOTL1, AMOTL2, AMT, ANGPTL1, ANGPTL2, ANK2, ANK3, ANKH, ANKMY2, ANKRD10, ANKRD22, ANKRD27, ANKRD52, ANKS1A, ANO6, ANTXR1, ANTXR2, ANXA4, ANXA6, AOC3, AOX1, AP1G1, AP1M2, AP1S3, APBB1, APCDD1, APEH, APH1A, APOE, APOO, APP, AQP3, ARAP1, ARAP2, AREL1, ARF6, ARFGAP1, ARGLU1, ARHGAP10, ARHGAP12, ARHGAP24, ARHGAP26, ARHGAP29, ARHGAP31, ARHGAP35, ARHGAP45, ARHGAP5, ARHGDIB, ARHGEF11, ARHGEF16, ARHGEF17, ARHGEF2, ARHGEF25, ARHGEF26, ARHGEF40, ARHGEF5, ARHGEF6, ARHGEF7, ARID1A, ARIH2, ARL1, ARL4A, ARMC10, ARMCX3, ARPC5L, ARRB1, ASAP2, ASB2, ASH1L, ASPM, ASRGL1, ATAD2B, ATE1, ATG2A, ATL2, ATN1, ATOX1, ATP1A1, ATP1A2, ATP1B3, ATP5F1A, ATP5F1B, ATP5IF1, ATP5MC2, ATP5MC3, ATP5MJ, ATP5MK, ATP5PB, ATP5PD, ATP6AP2, ATP6V0B, ATP6V1A, ATP6V1E1, ATP8A1, ATP9A, ATXN1L, ATXN7L3B, AXL, B2M, B3GALT4, BAG2, BAZ1B, BBS2, BBX, BCHE, BCL2L2-PABPN1, BCL6, BCL9, BCL9L, BDH1, BDKRB2, BEND5, BGN, BICRAL, BKGD, BLNK, BLOC1S2, BLTP2, BLTP3A, BLVRB, BMPR1A, BMPR2, BNC2, BNIP2, BOD1L1, BOLA3, BORA, BPNT1, BPTF, BRCA1, BRD2, BRD9, BRWD1, BSG, BUB1, BUB1B, BZW1, C1QA, C1QC, C1R, C1S, C1orf198, C2orf69, C6orf89, C7, CA12, CACHD1, CACNA1C, CACNA1E, CACNA1H, CACNA2D1, CACNB2, CALCOCO1, CALCRL, CALD1, CALML4, CAMK2G, CAMKK2, CAMSAP2, CAND1, CANX, CAP2, CAPG, CARD10, CARHSP1, CARM1, CAV1, CAV2, CAVIN1, CAVIN2, CAVIN3, CBLB, CCDC107, CCDC167, CCDC8, CCDC9B, CCNC, CCND2, CCNL2, CCPG1, CCT7, CCT8, CD101, CD164, CD2AP, CD34, CD53, CD74, CD9, CD93, CD99, CDADC1, CDAN1, CDC123, CDC42BPA, CDC42BPB, CDC42BPG, CDC42EP3, CDC50A, CDH1, CDH5, CDKL3, CDKL4, CDKN1B, CDS1, CDS2, CEACAM19, CELF1, CENPE, CEP131, CEP170, CEP295, CEP85L, CEPT1, CERS2, CES2, CFDP1, CFL2, CHD2, CHD3, CHD6, CHD9, CHP1, CHPF, CHPF2, CHRDL1, CIAO2B, CILK1, CIRBP, CKAP2, CLCA2, CLCC1, CLCN3, CLDN7, CLEC3B, CLGN, CLIC1, CLIP4, CLMP, CLSPN, CLTB, CLUH, CMC1, CMTR1, CMYA5, CNIH4, CNKSR3, CNN1, CNTNAP1, COASY, COL12A1, COL14A1, COL15A1, COL18A1, COL1A1, COL1A2, COL3A1, COL4A1, COL4A2, COL5A1, COL5A2, COL6A1, COL6A2, COL6A3, COLEC12, COLGALT1, COMMD10, COPS4, COPS5, CORO1C, COX11, COX4I1, COX5A, COX5B, COX6A1, COX7A1, COXFA4L3, CPT2, CRAT, CREBBP, CREBRF, CRISP3, CRLF3, CROCC, CRY2, CRYZ, CSDE1, CSE1L, CSF1R, CSNK1A1, CSNK1E, CSPG4, CSPP1, CSRP1, CSRP2, CTBP1, CTDSP2, CTIF, CTNNAL1, CTNNB1, CTSK, CTSS, CTTNBP2, CUL4A, CUL4B, CUTA, CYB5R3, CYBB, CYBRD1, CYC1, CYP26A1, CYP4V2, CYTH3, DAAM2, DAB1, DAD1, DAPK1, DAPP1, DARS1, DAZAP2, DBI, DCAF7, DCBLD2, DCHS1, DCN, DCTN1, DCUN1D1, DDAH2, DDHD2, DDR1, DDR2, DDX5, DECR1, DENND2A, DENND2B, DENND4B, DENND5A, DENND5B, DENND6B, DERL2, DES, DGKD, DGKE, DGKZ, DHRS1, DHRS7, DHX58, DIP2A, DIP2C, DLC1, DLG5, DLGAP5, DMPK, DMTF1, DMWD, DNAAF5, DNAAF9, DNAJB11, DNAJB2, DNAJB4, DNAJB5, DNAJC15, DNAJC19, DNAJC8, DOCK10, DOCK11, DOCK2, DOCK7, DOCK9, DPM1, DPM3, DPT, DPY19L4, DPYD, DPYSL2, DPYSL3, DRAM2, DSEL, DSG3, DSTN, DTNA, DTX3, DTX3L, DUSP14, DUSP3, DVL1, DVL3, DYNC1LI2, DYNLT3, DYRK1B, DYSF, DZIP3, ECE1, ECH1, ECHDC1, ECHS1, ECI1, ECM1, ECM2, EDC4, EEF2K, EFEMP1, EGFL7, EHBP1, EHD2, EHF, EIF1, EIF2AK2, EIF3K, EIF3M, EIF4A1, EIF4E3, EIF4G3, ELF3, ELMO1, ELMO2, ELMO3, ELOB, ELOVL1, EMC6, EMILIN1, EMILIN2, EML1, EML4, ENAH, ENDOU, ENPP2, ENPP3, ENSA, ENTPD1, ENTPD5, ENTPD6, EPAS1, EPB41L2, EPB41L5, EPC1, EPCAM, EPHA1, EPHB4, EPM2AIP1, EPN1, EPN3, EPS8L2, ERBB3, ERCC6L, ERGIC2, ERMP1, ERP29, ERP44, ESPL1, ESRP1, ESYT1, ESYT2, ETF1, ETHE1, ETS1, ETV6, EVC, EXD3, EXTL3, EZH1, F13A1, F8, FAABTP, FAH, FAM114A1, FAM117A, FAM135A, FAM162A, FAM50A, FANCD2, FARSB, FASTKD1, FAT1, FAT3, FAT4, FAU, FBLN1, FBN1, FBN2, FBP1, FBXO25, FBXO31, FBXO32, FBXO9, FERMT2, FEZ2, FGD6, FGFR1, FGL2, FH, FHIP1A, FHL1, FHL2, FHOD1, FHOD3, FILIP1, FILIP1L, FLII, FLNA, FLNC, FLRT3, FMNL1, FMOD, FN1, FNBP1, FNDC3B, FOXJ2, FOXO4, FOXP1, FOXP2, FPGS, FRY, FRYL, FSTL1, FTO, FUT4, FXR1, FXYD3, FYN, FZD4, FZD7, G3BP2, GABARAP, GABARAPL1, GABBR1, GABPB2, GAL3ST2, GALK2, GALNT1, GANC, GAS6, GATM, GBA2, GCNT3, GDI1, GEM, GGH, GHITM, GHR, GIGYF1, GIGYF2, GIPC1, GJA1, GLB1L, GLG1, GLO1, GLRX2, GLTP, GLUD1, GLYCTK, GMPPB, GMPR, GNA11, GNAI1, GNAI2, GNB4, GNG11, GNG12, GNPNAT1, GNPTAB, GOLGA3, GOLGA7, GOLIM4, GOLPH3, GPD1L, GPR160, GPR87, GPT, GPX3, GRAMD1A, GRAMD1C, GRB10, GRHL3, GRK5, GSN, GSS, GTF2A1, GTF3C1, GUCD1, GUCY1B1, GYG1, H2AC17, H2AX, H2AZ2, H2BC15, H2BC5, H3C12, H4C16, H4C5, H4C9, HACD2, HADH, HAT1, HAUS5, HCFC2, HDAC1, HDAC7, HDAC9, HEBP2, HECW2, HEG1, HELLS, HERC1, HERC3, HGS, HIBCH, HIKESHI, HIP1, HIPK3, HIVEP1, HIVEP2, HJURP, HLA-DRA, HM13, HMCN2, HMGCL, HMGCS2, HMMR, HMOX2, HOMER2, HOOK1, HOOK2, HOOK3, HOXC6, HPGD, HSD17B13, HSD17B8, HSPA12B, HSPB8, HSPG2, HTATIP2, HYCC1, IARS2, ID3, IDH1, IDH2, IDH3B, IFI30, IFIH1, IFIT5, IFT140, IFT172, IFT27, IFT57, IFT74, IGFBP4, IGFBP7, IGHMBP2, IL11RA, IL13RA1, IL1RN, IL20RA, IL20RB, IL22RA1, IL2RG, ILK, ILKAP, IMPA2, INO80E, INPP4A, INPP5A, INPP5D, INPP5K, INPPL1, IPMK, IPO9, IQCE, IQGAP2, IRAG1, IRAK3, IRF1, IRF2, IRF2BP2, IRF7, IRS1, ISCU, ITGA1, ITGA5, ITGA7, ITGA9, ITGAV, ITGB1, ITGB5, ITIH4, ITIH5, ITM2B, ITM2C, ITPK1, ITPKB, ITPR1, ITSN1, IVD, JADE1, JADE2, JAK2, JAM3, JMJD1C, JMJD6, JMY, JPH2, KALRN, KANK1, KANK2, KANSL3, KAT6B, KAT7, KCNAB1, KCNF1, KCNMA1, KCNMB1, KCTD1, KCTD12, KDELR1, KDELR2, KDM1B, KDM2A, KDM3B, KDM4B, KDM5C, KDR, KGD4, KIAA0319L, KIAA0408, KIAA1217, KIAA1328, KIAA1614, KIF13A, KIF1B, KIF20A, KIF27, KIF2C, KIRREL1, KLF5, KLF6, KLF9, KLHDC8B, KLHL21, KLHL23, KLHL28, KLHL41, KLHL42, KLK12, KMT2A, KMT2B, KMT2C, KMT2D, KNTC1, KPNA2, KRCC1, KREMEN1, KRT23, KRT78, KRT79, KRTCAP2, KRTDAP, KYAT1, L2HGDH, LAMA2, LAMA3, LAMA4, LAMA5, LAMB1, LAMB2, LAMC1, LAMP1, LAMP2, LAMTOR2, LANCL1, LANCL2, LAPTM4A, LAPTM5, LAS1L, LATS1, LATS2, LBP, LDHA, LDLRAD4, LENG8, LIMA1, LIMK2, LIPH, LIPN, LIX1L, LLGL2, LMBRD1, LMBRD2, LMO4, LMOD1, LNX2, LONP2, LOXL1, LOXL2, LPAR6, LPGAT1, LPP, LRATD1, LRCH3, LRIG1, LRIG3, LRP12, LRP5, LRP6, LRPAP1, LRPPRC, LRRC1, LRRC58, LRRC8A, LRRFIP1, LRRK2, LRWD1, LSM4, LTBP1, LTBP2, LTBP3, LTBP4, LUM, LY96, LYPD2, LYPD3, LYPLA1, LZTS2, MACF1, MACIR, MAF1, MAGED2, MAGI3, MAGT1, MAL2, MALSU1, MAMDC2, MANF, MAOB, MAP1A, MAP1B, MAP2K7, MAP3K12, MAP3K3, MAP4, MAP4K3, MAP7D3, MAPK13, MAPK6, MAPKBP1, MAPRE2, MARF1, MARK1, MAST2, MAT2A, MAU2, MBD2, MBD5, MBOAT1, MCAM, MCM3, MCM3AP, MCM4, MCM5, MCM6, MCRIP2, MCU, MDH1, ME1, MECOM, MED12, MED13L, MEF2A, MEGF6, MEGF8, METRNL, METTL21A, MGA, MGARP, MGST1, MGST2, MGST3, MIA3, MIB2, MICAL2, MICAL3, MIER1, MIMS1, MINDY1, MIS18BP1, MITF, MKI67, MKLN1, MKNK1, MKRN2, MLLT6, MLXIP, MMAA, MMADHC, MMP11, MMP2, MMRN1, MMRN2, MMS22L, MMUT, MOV10, MPC2, MPDU1, MPDZ, MPRIP, MPST, MPZL2, MRC1, MRC2, MRGPRF, MRPL1, MRPL14, MRPL32, MRPL37, MRPL39, MRPL42, MRPL52, MRPS10, MRPS16, MRPS23, MRTFA, MSN, MSRB3, MSTO1, MT-ATP6, MT-CO1, MT-CO2, MT-CO3, MT-CYB, MT-ND5, MTCH2, MTCL1, MTCL2, MTFR1L, MTHFD1, MTHFR, MTIF3, MTMR10, MTMR6, MTPN, MTR, MTSS1, MTSS2, MTX2, MUS81, MX1, MX2, MXRA5, MYEF2, MYH10, MYH11, MYL6, MYL9, MYLK, MYO1C, MYOCD, MYOM1, NAA20, NAB2, NACC2, NADK, NARS1, NAXE, NBEA, NCALD, NCAPG, NCAPH, NCKAP1L, NCKAP5L, NCOA7, NCOR2, NDC1, NDFIP1, NDRG2, NDRG4, NDUFA12, NDUFAF1, NDUFB3, NDUFB4, NDUFB6, NDUFB7, NDUFS1, NDUFS2, NDUFS8, NDUFV2, NEBL, NECTIN1, NECTIN3, NECTIN4, NEDD8, NEK1, NEK2, NELFA, NEMF, NENF, NES, NET1, NEXN, NF1, NFATC2IP, NFIA, NFIB, NFIX, NFKB2, NFRKB, NHLRC2, NIBAN2, NICN1, NID1, NID2, NIN, NIPAL1, NIPAL2, NIT1, NNT, NOTCH4, NPR2, NRP1, NRP2, NSDHL, NSMAF, NUB1, NUCKS1, NUDT12, NUMB, NUP155, NUS1, NUSAP1, NUTF2, NXN, OAS2, OAZ1, OCLN, OGA, OGN, OLFML2A, OMA1, OR51E1, ORAI3, ORC1, ORMDL2, OSGEP, OSTC, OSTF1, OTUB2, OVOL1, OXCT1, OXR1, P3H3, P4HA1, P4HA2, P4HB, P4HTM, PAFAH2, PALLD, PALM2AKAP2, PAM, PANK4, PAPSS2, PAQR3, PARD3B, PARP14, PARP9, PARVA, PATJ, PBK, PBXIP1, PCCA, PCCB, PCDH1, PCDHGC3, PCF11, PCM1, PCNA, PCOLCE, PCOLCE2, PCSK5, PDCD10, PDE2A, PDE4D, PDE4DIP, PDE5A, PDE8B, PDGFD, PDGFRA, PDGFRB, PDIA3, PDK2, PDK3, PDLIM3, PDLIM7, PDP1, PDS5B, PDSS1, PDZK1IP1, PDZRN3, PDZRN4, PEAK1, PECAM1, PECR, PER1, PERP, PEX11G, PEX13, PEX3, PFKM, PGAP6, PGGHG, PGGT1B, PGK1, PGM2, PGM3, PGM5, PGRMC1, PHB1, PHB2, PHC3, PHF12, PHF19, PHF2, PHF20L1, PHLDB1, PHLDB2, PHLPP1, PHRF1, PI3, PICALM, PIEZO1, PIGF, PIGL, PIGN, PIK3CB, PIP4K2A, PIP4K2B, PKD1, PKD2, PKDCC, PKN2, PKN3, PLA2G4A, PLA2G4E, PLAT, PLBD2, PLCB1, PLCB4, PLCD1, PLCH1, PLCH2, PLEK2, PLEKHA3, PLEKHF2, PLEKHG2, PLEKHH2, PLEKHH3, PLEKHO1, PLGRKT, PLIN4, PLK1, PLN, PLOD1, PLOD2, PLPP2, PLPP3, PLS3, PLTP, PLXDC2, PLXNB2, PLXND1, PMP22, PNISR, PNKD, PNPT1, POC1A, POF1B, POFUT3, POGZ, POLDIP3, POMP, POPDC2, POR, POSTN, PPA1, PPARG, PPARGC1A, PPFIA4, PPFIBP1, PPIB, PPM1B, PPP1CA, PPP1CB, PPP1R12A, PPP1R12C, PPP1R3C, PPP2R2A, PRC1, PRDM1, PRDX2, PRDX3, PRDX5, PRDX6, PRELID3B, PREPL, PREX1, PREX2, PRICKLE1, PRICKLE2, PRKCA, PRKCB, PRKCD, PRKCE, PRKCH, PRKD1, PRKD3, PRKDC, PRMT3, PROM2, PRPF3, PRPF39, PRPF40B, PRRC2C, PRSS22, PRSS23, PRSS27, PRUNE2, PRXL2C, PSAP, PSD, PSMA3, PSMA4, PSMA5, PSMA6, PSMB2, PSMB4, PSMB7, PSMB8, PSMB9, PSMD12, PSMD14, PSMD2, PSMD3, PSMD5, PSMD8, PSMG1, PTBP2, PTCD3, PTEN, PTGFRN, PTGIS, PTGS1, PTK2, PTPN13, PTPN14, PTPN2, PTPRB, PTPRC, PTPRM, PUF60, PXN, PYGB, PYGM, RAB11A, RAB11FIP1, RAB11FIP3, RAB14, RAB1A, RAB23, RAB2A, RAB34, RAB5A, RAB7B, RABAC1, RABEP1, RABGAP1, RABGAP1L, RAC3, RACK1, RAI14, RANBP3, RAP1A, RAPGEF2, RAPGEF3, RAPGEF4, RAPGEFL1, RARRES2, RASA3, RASSF3, RAVER2, RBFOX2, RBL1, RBL2, RBM42, RBM47, RBM5, RBMS2, RBMS3, RBP2, RBPJ, RBPMS, RBPMS2, RCBTB1, RCN1, RDX, REEP3, REEP5, RELN, REPS1, RER1, REV3L, REXO2, RFX2, RFX5, RGL1, RGP1, RGS2, RGS3, RGS5, RHBDL2, RHOBTB1, RHOBTB3, RHOQ, RIGI, RILPL1, RIMS3, RIOX1, RIPOR1, RNF123, RNF128, RNF139, RNF141, RNF170, RNF187, RNF19A, RNF2, RNF213, RNF217, RNF38, ROCK2, ROR2, RPL11, RPL12, RPL18, RPL18A, RPL22, RPL29, RPL32, RPL36A, RPL38, RPL8, RPS11, RPS12, RPS16, RPS17, RPS18, RPS19, RPS20, RPS21, RPS27A, RPS27L, RPS3, RPS5, RPS6KC1, RPS8, RRAS, RRM2, RSBN1L, RSF1, RSRC2, RSU1, RTCA, RUSC2, RXRA, RYR2, RYR3, S100A10, S100A12, S100A2, S100A8, S100A9, SACK1B, SACK1C, SACK1D, SACK1G, SACS, SAMHD1, SARAF, SART1, SATB1, SBF2, SCAF1, SCARA5, SCFD1, SDC2, SDHA, SDHC, SEC11C, SEC23A, SEC61G, SECISBP2L, SELENBP1, SELENON, SEMA3C, SEMA4A, SEMA4C, SEMA5A, SENP5, SEPSECS, SERINC1, SERPINB10, SERPING1, SERTAD3, SESN3, SESTD1, SETD1B, SETD2, SETD7, SF1, SFT2D2, SFXN1, SGCA, SGCB, SGK1, SH2D4A, SH3BGR, SH3BP4, SH3PXD2A, SH3PXD2B, SHMT1, SHOC2, SIK3, SIN3B, SIRAL2, SIRT2, SKAP2, SKI, SLC12A2, SLC12A7, SLC14A1, SLC16A7, SLC24A2, SLC25A1, SLC25A11, SLC25A13, SLC25A23, SLC25A24, SLC25A3, SLC25A37, SLC25A4, SLC25A5, SLC26A2, SLC27A1, SLC2A12, SLC2A13, SLC2A4, SLC30A1, SLC30A7, SLC33A1, SLC35A3, SLC35B1, SLC35D1, SLC35D2, SLC35F5, SLC37A3, SLC38A1, SLC38A9, SLC44A1, SLC4A7, SLC4A9, SLC5A1, SLC67A1, SLC7A2, SLC9A2, SLC9A3, SLITRK2, SLMAP, SMAD2, SMAD6, SMAD9, SMARCA2, SMARCD1, SMARCD3, SMC2, SMG1, SMG5, SMG6, SMIM19, SMIM20, SMO, SMTN, SMURF2, SMYD1, SNAPC4, SNN, SNRNP200, SNRNP70, SNRPD2, SNTB2, SNX19, SNX27, SNX5, SOCS5, SORBS1, SOS2, SPARC, SPARCL1, SPART, SPCS1, SPCS2, SPEN, SPHK2, SPICE1, SPIN1, SPINT1, SPINT2, SPIRE2, SPPL2A, SPRY1, SPSB1, SPSB3, SPTBN1, SPTLC1, SPTSSB, SRF, SRPX, SRRM2, SRSF9, SSPN, SSR1, SSR2, SSR3, SSR4, ST14, STAB1, STAG1, STAG2, STAM2, STARD13, STARD5, STARD9, STAT5A, STAU2, STK26, STMP1, STOM, STRAP, STRIP1, STT3A, STT3B, STXBP2, STXBP5, SUB1, SUCLG1, SUGP2, SULT1C2, SULT2B1, SUN2, SUOX, SVEP1, SVIL, SYNE1, SYNM, SYNPO2, SYPL1, TAB2, TACC1, TACC2, TAF3, TAF7, TAGLN, TALDO1, TAOK2, TAP1, TBC1D1, TBC1D14, TBC1D17, TBC1D2B, TBC1D9, TBC1D9B, TBL1XR1, TBX3, TCAF1, TCEA2, TCF12, TCF19, TCF4, TCIM, TCTN2, TEAD1, TEAD3, TEC, TEK, TENT5B, TESK1, TET1, TFAM, TFDP2, TGDS, TGFBI, TGFBR2, TGFBR3, TGIF2-RAB5IF, TGM1, TGM2, TGM3, THBS1, THBS3, THBS4, THRA, THSD7A, THTPA, THUMPD3, TIAM1, TIMP1, TIMP3, TIPARP, TIPRL, TLK2, TLN1, TLN2, TM7SF2, TM9SF2, TM9SF3, TMBIM6, TMC4, TMC6, TMCO1, TMCO4, TMEM106B, TMEM117, TMEM131, TMEM131L, TMEM147, TMEM164, TMEM168, TMEM208, TMEM223, TMEM245, TMEM33, TMEM41B, TMEM53, TMEM54, TMEM62, TMEM79, TMEM9B, TMOD3, TMPRSS11A, TMPRSS11D, TMPRSS13, TNC, TNRC18, TNRC6C, TNS1, TNS2, TNS3, TNXB, TOGARAM1, TOMM22, TOP2A, TOR1AIP1, TP53BP1, TP63, TPM2, TPMT, TPRG1, TRAFD1, TRAK2, TRAM1, TRANK1, TRAPPC5, TRERF1, TRIM28, TRIM29, TRIM38, TRIM63, TRIM8, TRIO, TRIP10, TRIP13, TRMT10C, TRPC6, TRPM2, TRPS1, TSC1, TSFM, TSG101, TSPO, TSPYL2, TST, TTC21B, TTC23, TTC28, TTC38, TTK, TTLL5, TUBA4A, TUBB6, TUBGCP2, TUBGCP6, TUFM, TWF1, TXLNA, TXN, TXN2, TXNDC17, TYK2, TYMS, TYRO3, UBASH3B, UBE2J1, UBE2N, UBE2O, UBE2Q1, UBP1, UBR2, UBR4, UBTF, UGDH, UGT1A1, UHRF1, ULK2, UNC13B, UQCR10, UQCRB, UQCRC1, UQCRC2, UQCRH, UQCRQ, URGCP, USO1, USP11, USP25, USP33, UTRN, VBP1, VCAN, VCL, VDAC1, VDAC2, VIM, VIRMA, VMA21, VPS13C, VPS29, VPS36, VPS54, VWA1, VWA8, VWF, WAC, WASF2, WASHC3, WBP4, WDFY3, WDFY4, WFIKKN2, WNK1, WTIP, WWC3, WWTR1, XDH, YES1, YIF1A, YIPF6, YLPM1, YTHDF2, YTHDF3, YWHAB, YWHAQ, ZBED6, ZBTB18, ZBTB20, ZBTB33, ZBTB38, ZBTB4, ZBTB47, ZC3H11A, ZC3H13, ZC3HAV1, ZCCHC14, ZCCHC24, ZDHHC17, ZDHHC20, ZEB1, ZEB2, ZFP36L1, ZMPSTE24, ZMYND11, ZMYND19, ZNF112, ZNF142, ZNF280D, ZNF304, ZNF318, ZNF331, ZNF34, ZNF407, ZNF445, ZNF512, ZNF532, ZNF576, ZNF583, ZNF644, ZNF652, ZNF692, ZNF706, ZNF746, ZNFX1, ZRANB1, ZSCAN21, ZSWIM8, ZXDC, ZYX

Column: srep39022.nxml--Name
Caption: to be involved in regulation of epithelial or muscle development and function were identified (**Table 2**)  Summary of transcription regulatory factor and epidermal marker analysesBRCA1HMMRMKI67TP53EZH2EHFPRDM1GRHL3GRHL1OVOL1FOSMYCE2F4ZBTB33RIPK4TP63RXRAZNF750ELF3PPARGIRF6MAPK1
Genes (22): BRCA1, E2F4, EHF, ELF3, EZH2, FOS, GRHL1, GRHL3, HMMR, IRF6, MAPK1, MKI67, MYC, OVOL1, PPARG, PRDM1, RIPK4, RXRA, TP53, TP63, ZBTB33, ZNF750
